Paper: PMC9195140
Source: Rummagene, which extracts columns of genes from supplementary tables. Genes are given as human symbols even where the study used another organism, and not in the table's order.

Column: fonc-12-855305.nxml--Gene
Caption: out 27 germline gene mutations and listed their mutation frequencies and mutation sites ( **Table 4**)  Common germline gene mutations of 2706 Chinese LUAD patientsMLH1BRCA2STK11CHEK2TP53ATMBRCA1CDH1MSH6MUTYHPALB2PMS2RAD51DATRBRIP1MSH2NBNEPCAMFANCAPOLERETSDHAVHLAPCFANCIMEN1SDHB
Genes (7): XDH, GSTZ1, ATR, SMG5, PTPRA, EI24, RAB3GAP2

Column: fonc-12-855305.nxml--Germline_Mutation_Gene
Genes (27): RET, POLE, EPCAM, MUTYH, FANCI, MSH6, APC, SDHA, CDH1, SDHB, NBN, FANCA, MLH1, STK11, ATM, CHEK2, MSH2, ATR, RAD51D, BRIP1, VHL, BRCA2, MEN1, TP53, PALB2, BRCA1, PMS2
